Paper: PMC10787014 (part 1 of 3)
Source: Rummagene, which extracts columns of genes from supplementary tables. Genes are given as human symbols even where the study used another organism, and not in the table's order.

Column: mmc2.xlsx-down_RS_vs_PS-Unnamed_17
Caption: Supplementary Table S2
Genes (2415): UTP11, SRSF11, CAND1, RAPGEF1, WDR35, INO80E, FOXRED1, ATL1, NCDN, PTAR1, NUBP2, RSRC1, BMP5, BRPF3, NEK11, ADD3, ACTR1B, FGGY, GOT1, CFAP69, ANKRD13A, SLC4A7, RAP1GAP, DPCD, CTR9, ZAR1L, TTC28, ATP9B, FBXW8, FOXD1, ADAMTS13, ASXL2, KCNAB3, UQCR10, LEP, RNF26, CREB3L3, ATP5F1D, SCCPDH, SKIC8, ALYREF, MACROD2, MCOLN3, TOPAZ1, ACIN1, PTPA, PAIP1, E2F8, DHX34, SPC25, PCDHB1, STRBP, SYT14, THAP3, EME1, SLC5A6, RALGPS2, CLPTM1L, RMDN3, ZNF165, YKT6, SELENBP1, IQCK, PRR16, TESMIN, SUPT7L, TMED7, TECTA, DNAJC3, ZNF791, ADORA3, MRPL52, NAT9, TEFM, SNAP23, COPZ1, DDX1, PARK7, FIBP, CILP2, NFATC3, SNX27, CEP85, RPL10L, UPF1, BRK1, MDC1, CFAP65, RAD54L, DYNC2H1, PRPF31, EMC3, KCNJ2, MEIKIN, ARMC8, OR10A4, ULK4, ZNF232, TBX6, PPME1, LAMB3, RGL2, NCK1, LDHC, ENPP6, NSUN6, WDR7, CSTF2T, ESCO1, COIL, AAR2, SMARCAL1, WDR62, MRPL47, SRP9, DHX58, ART3, CYB561A3, PSAP, SLC25A19, SPATS2, YIPF2, CNEP1R1, MARK2, DCTN4, CEP152, SNUPN, RUNX2, MARCHF3, SV2B, SMPD4, DRC2, SDAD1, MRPL4, SAXO6, EIF2S2, LARS2, ADCY10, SMIM7, MAN2B2, PACSIN2, SPG7, SNRPC, SLC6A15, H2AJ, XPO7, PSTPIP1, FBXO15, ISYNA1, DDX6, HADHA, SESN1, DNAAF9, MRPL24, SMARCD2, DCDC2, ZNF175, IFFO1, GPATCH1, PWP1, IGF2BP1, MATCAP2, SKA2, PKD2L2, HVCN1, MIF4GD, MRPL45, ACCSL, ABCA4, FBXL17, CCT3, SYVN1, PNLIPRP3, EDEM2, HYPK, AP5B1, C11orf65, CENPN, BAZ2A, DPH2, RPIA, CCN4, MEMO1, ZNF512, CPSF3, BBS9, STRIP2, WASHC4, POLH, EFCAB14, LRRC59, CCDC110, SELENOH, TRMU, FBXW4, POC1A, GLT8D1, TTC31, TRIM14, SEC22A, COPS5, EFR3A, HNRNPA0, TRAPPC3, LRRCC1, TDRD9, ARFGAP2, CNTN5, DDOST, CCR4, ACTR3, EXTL2, BLMH, FCGR1A, MXD1, MPL, TCERG1L, PGM2L1, AAAS, SLC27A5, CCNB2, CRACD, NPLOC4, RHNO1, TRAK2, SPRYD7, BCAS1, CFAP99, TMEM184A, MRPL49, REXO2, HAUS5, LIMK2, ZKSCAN5, ABCC12, ACTR6, DIAPH1, TBL2, PPHLN1, RAD51AP1, KHDRBS1, ABCB9, SIGLEC15, GAS2L3, CPA4, DNA2, HTATIP2, RETSAT, FKBP4, PPM1E, KCNJ3, FYTTD1, UPF2, MAEA, WDR11, DDX4, HECTD1, FANCA, OAZ2, KAT6B, C5orf58, RARS2, NCOA6, RELA, SEC22B, SPPL3, DTNBP1, FAM163B, ADAM2, PLD5, HIBCH, PTAFR, TBC1D31, ZBTB32, KLHDC1, RUSF1, FHIP1A, LRP11, JPH4, FAIM, MYDGF, ABTB1, RFX7, EIF1B, PRKAG1, PRPF4, BTBD7, TRIM41, FSBP, CBLN1, TTC39A, ELAC2, CFAP74, ABHD3, ST14, GGNBP2, CRAMP1, TOPBP1, HECTD2, ASTN2, BBS10, TAOK2, DIO2, ATP5MK, EIF3B, DIP2C, RUNDC1, ADAM30, NFXL1, DNAAF10, POMT1, PIP4P1, SCAF8, DDX42, STOML1, OXLD1, FRS3, FCSK, NUDCD3, PSORS1C2, SRP68, ASCC3, CLDN7, BNIP1, DOCK8, SRRD, ZWINT, PCDHGB5, ZFYVE16, AP1B1, RNF114, NEU3, PFKM, ZSCAN25, PSMC5, ARHGEF16, NDUFS2, MYO9A, DBNL, GSG1L, TSLIG3A, AIPL1, SLC45A4, UPF3A, LINS1, GPC2, CDK5RAP2, RADIL, TRIP4, ENDOV, MKRN2, RRAGA, ESRRB, HTR3B, SNAPC2, RORB, HSP90AA1, CPSF4, IDH1, PRKACA, TAF1C, SUGP2, CLDND1, OVOL3, SPAG9, STPG2, ZNF354B, WWOX, POLQ, IQCC, NFS1, PYCR3, GRM1, TMEM179, GPR108, SNAPC3, ASIC4, ZNF703, OVOL1, SIM2, ZCRB1, CDCA3, USE1, NUP35, RPL26L1, ST6GALNAC5, G6PC3, ESPL1, HS3ST4, HEMK1, ENHO, ADCYAP1, RDH13, PI4KB, ANO5, NRN1, F10, HSD17B4, BRMS1, PCDHGB1, EBAG9, AAMP, SFMBT1, CELSR3, HSD17B8, TSPAN3, MCPH1, BSPRY, CEP250, SPSB4, NCAPD2, SELENOT, SLC22A16, CLIP3, HNRNPL, COPS6, GORASP1, GNAO1, ZNF599, NAPSA, ZNF541, POLR2M, FBXO48, SETX, MINDY4, LHFPL4, TMEM94, MAP2K5, SLC49A4, CAPN11, BAIAP2, NRAS, LIMS2, PTPRS, MCM3AP, PPOX, FAM216A, FAM204A, FHL2, SLC9A8, MAT1A, ATG13, CDCA7L, PCBP1, RBL1, PURA, ZNF23, GCN1, EXOC2, RIOK1, ACER1, RRP36, IMMP2L, NUBPL, LMF1, SMARCA2, CIPC, BIN3, RAD52, LPXN, PTCHD3, SLC16A11, HDGFL2, ABCA12, EARS2, IKBKB, ZC3HC1, ESD, RASSF1, PPP1R9A, ABCF3, RECQL5, IGFALS, BCAS3, BLOC1S5, ATRIP, MYBPC3, SLX4, KCNIP4, INCENP, HELQ, DNTTIP2, ERCC3, ARL3, DLST, SHCBP1L, NT5C3B, THOP1, PUS10, GNS, TMC8, KIF19, LEF1, GALNT14, FLYWCH2, RHBDD3, THAP9, NAPA, DCAKD, EFCAB5, GAK, PIAS1, CHRNB1, KDM5B, SCAMP1, TPR, C14orf93, ACADVL, ELMOD2, CCNG1, SSRP1, DDRGK1, HDIP1, WDFY1, FAM234A, NAA20, ZNF609, LZTR1, DDX39A, PPP1R12C, CCM2, CCDC154, DHRS11, AHCTF1, SBNO1, IP6K1, SLC24A1, MLYCD, SGO2, CENPK, SEPSECS, CHMP2B, IMPA1, DPM2, RAMP3, PIGV, GRPEL2, FOXI3, NEK10, DGUOK, ZSCAN9, DCPH1, APEH, ENO3, CEP19, LRIT2, KRTCAP2, GNPNAT1, HSPA4, FAM186B, SMARCB1, BRDT, ZBTB35, CDKAL1, BTBD10, PIGT, PTGES3, BAZ2B, PSMD4, ALOX12B, RBM44, CDC16, RHOH, ADRB2, PPIP5K1, GP5, PDE7B, DAXX, NMNAT2, TMEM86A, GLDN, HNRNPH3, ACO2, ZNF461, METTL8, CEP97, CHGB, CDR2L, EXOC1, REXO5, DYM, HENMT1, NIBAN2, IFIT5, MORN1, RABGAP1, DDX17, ZNF596, GFRA2, CCAR2, ERI2, HNRNPM, TAF1A, CCT8, NUP210L, CAMK1D, PYROXD1, MORF4L1, CACTIN, MSH6, KIAA0319L, SNX11, DNAAF2, ITFG2, LRPAP1, UGGT2, ZNF804A, EIF2B3, PIK3C3, TSC2, DCTN3, SYNGR4, LIG4, DGAT1, ATP8A2, COPS4, CASD1, SEC23IP, NUDT22, RPP21, FAM53C, TRIM71, USP5, TGIF2-RAB5IF, SEC16B, REEP5, ZNF45, GPR19, ANKRD29, TDRKH, CDK5R2, BFAR, UBAC2, ZNF831, LDAF1, TDP2, TMEM135, TNPO2, HCN3, ELOVL4, H2AZ1, NOAZFP, MLH1, CUX2, MMADHC, FAM8A1, RFC4, PDSS2, CAMKMT, APH1B, DDX24, TMEM106A, ADAMTS15, EDAR, TRIM13, CBFA2T2, ARMC3, TRPC4AP, SH3D19, VEZT, OSBPL11, SHLD1, CDKN2D, TMEM170B, CCDC97, TERB1, FOXG1, IFRD2, ILF3, PRX, GTF2A1, VCP, ZBTB26, SLITRK6, ENKD1, LYPD4, UBLCP1, BNIP2, LACTB, AMN1, SPOUT1, CNTLN, DNAI3, ACRBP, BUD31, ZNF672, DTD2, FANCD2, PDE6C, ISL1, TMEM138, SNX15, KCNK1, RNASEH2A, PTK6, ZNF544, XPO5, TPRG1L, USP39, PPP6R2, PRDX5, DNAJC11, APBB1IP, AUNIP, TOMM70, RNF180, PDE10A, C9orf43, RNF10, TRPT1, STYXL1, CENPT, ZC3H6, ADAMTS8, GALNT18, KAT5, ABHD16A, DALRD3, DLL3, KCNJ4, DNAAF1, SOAT2, PCGF5, RHOV, MPI, CASC3, CYP19A1, USP19, TRMT61B, ZNF689, CAPRIN1, PPM1K, LZIC, ATG12, ACTR10, ECI2, SPHK2, MN1, SWI5, ASF1B, BOD1L1, TROAP, DCAF8, YIPF5, GTF3C3, STRADA, FARSA, DNAJC1, KCNIP2, RTKN2, NOVA1, SAP30, DXO, SRFBP1, TXNRD3, KCTD7, SMAP2, RAD1, PROK2, ACBD7, TMC4, SH2B1, MRPL54, NME8, ZNF263, SLC4A8, ARID2, SLMAP, ALOX15, ADAMTS3, DNAL4, CAMTA2, MRPS9, TPX2, ASB1, ITGA10, PYGB, IZUMO4, TENT5B, SSNA1, CCDC14, NSA2, RMP64, KRT10, DAZAP1, DCTN6, SEC31B, TDRD10, MEAK7, UBOX5, RBM45, SYNJ1, GTPBP8, MAST3, HDAC4, CLDN15, MRPS34, ZFYVE19, NMD3, KMT2B, DPY19L2, CNOT1, UNC5A, RRM1, TAF6L, COX18, ASH2L, WDR82, SPG11, SLC25A35, POLR1E, SARAF, KIF20B, RETREG2, HMBS, MRPL57, COPG1, FAM89A, GPATCH11, ZNF367, NEMP1, BPI, BBS12, ADARB1, METTL1, EMID1, ARHGAP9, RRBP1, PGM3, POLR2A, TINAGL1, IL17RD, ITPA, TMEM126A, ABCF1, NAA40, CBX5, POLRMT, ADGRL1, PNPLA7, UHMK1, STRN4, SNRNP200, SLC12A4, DCTN2, TOM1, ZSCAN12, MED24, LANCL2, ZNF688, LRP2, TOP2A, TEPSIN, TDRD5, UQCC4, DOCK2, ZNF641, RPN2, CPLX2, ZBTB48, DDX50, TTC38, LMAN1, DNAH12, LMTK2, KCNJ15, DIS3L, INPP5E, LSM8, MANEAL, SLTM, CKAP2L, RFX8, NDC80, SMC6, MTFR1, UQCRQ, ERP44, EIF2B2, PRADC1, DST, PCGF3, LRRC14, DDB2, CGRRF1, CLCC1, SLC38A3, SHARPIN, FDXACB1, CIAO3, MON1B, IQGAP3, LXN, COPS2, YIF1B, STXBP2, PDE3B, ERAL1, SLC35F3, MFAP1, POLR3E, SMC4, PCNA, DR1, DLGAP2, TERF2IP, SUN1, RBM22, TBPL2, ECSIT, HMGCL, AMFR, PPIP5K2, MS4A8, ZNF84, UQCRC1, ANXA11, FAM217B, PGPEP1L, DNAJC5G, NISCH, COPA, NUP42, MAP2K7, CYB5D2, DKKL1, SIRT5, CPSF2, GCC2, TOR1A, PITHD1, NEK4, ZNF684, SBF2, MIS18A, CLBA1, ZNF398, ITGAL, TRAM1, HPS1, DNAH1, CENPW, VPS37C, IRX3, SIRAL1, SYT10, CCDC106, BCAP29, STRC, DEGS2, PLA2G4B, KAT7, AP1M1, PLA1A, SNTG1, FUOM, MAD2L1, PCNX3, LIG3, GRK3, SEZ6, NUF2, SRP14, ATXN10, ADO, KPNA4, CDADC1, RBM11, ARPC3, WDR87, EXO5, PTTG1IP, RAE1, MROH2A, GPCPD1, AP4B1, ABCG4, SEL1L, KIZ, DHPS, SYCE1, ZMYM1, ATP6V1H, PGM1, EIF2D, LRSAM1, PPARD, CCDC12, SYCE2, POLL, REEP3, UROD, SCYL3, RBX1, ATG2A, FAM131A, SCTR, XRCC5, FANCM, MKKS, CRELD1, SH3GL1, TEX12, RALGPS1, PSMD2, JAG2, SH3BGRL2, UFSP1, GPATCH2L, TFPT, GMPR2, FGFR1OP2, NCBP1, TIMM17A, DDIT4L, FKBP15, RB1CC1, DSCAML1, MAN2C1, GFUS, INTS12, RABL3, RNGTT, VPS72, CPLANE1, PJA2, VMA22, PDP2, ARL14EP, PCID2, DDX54, ENKUR, PPCDC, TJAP1, CEP44, PPP4R3B, NYAP2, TCTA, CAP1, GSTZ1, PRR14, TRIOBP, GRIA1, RANBP17, SLC2A5, PIF1, POLR3B, DDX25, GET1, OS9, GOLGA1, LETMD1, POLI, TRIQK, MTFR2, DNMT1, SIRT1, COMMD9, TMEM244, TMEM41A, TTC12, TTC21B, NXF1, GMPPA, CEP164, ARV1, TMPO, CYSLTR2, ZSCAN29, INAVA, BLTP1, COPG2, GLRX3, MED18, SNRPA1, ATF2, LCORL, C2orf68, ZNF407, SUMO2, CMTR1, PARP11, HDAC3, GBP2, DPY19L4, BIN2, PCYT2, CCDC142, SEC13, SEPTIN10, DMRTC2, RNF20, GPANK1, FFAR4, HMGB2, HYCC1, PAN2, DCP1B, ADAT3, ELOVL2, PIANP, CAPZA1, IHO1, PHF1, UAP1, GTF2H1, OTUD6B, PTBP2, C8orf48, EPHX3, CTSF, MLST8, TUBGCP2, CATSPER2, PINK1, LRIT1, NEDD1, UBE2M, DONSON, KCTD2, HACD2, GALNT17, KCNJ16, SPINT2, GABRB3, TERB2, FKBP1B, BPGM, TKTL2, CDK2, TNN, RNF123, MELTF, PIGH, HDDC2, JPT2, TBC1D22A, FANCI, MFN2, NQO2, CEP57L1, MST1, GPAT3, SUPT20H, NAP1L4, ASCC2, GADL1, BST1, TOMM34, CWF19L1, CENATAC, USP53, C3orf62, HSPBP1, SLC25A38, FBF1, ATP11B, G3BP2, TDRD1, HEPACAM2, KTN1, TPRKB, TMA7, SP4, CHD8, AGBL2, ZDBF2, ZFP82, CDCA4, KIFC1, EIF2S1, FBXW5, SCRN3, CFL2, GPAA1, ALX3, HACL2, DHX30, CCDC15, BCKDK, PEX6, THUMPD3, ABHD8, CCDC50, SLC10A7, ACVR1B, CLEC11A, ELL2, C5orf24, ATXN2L, COMP, ZMAT5, GLYR1, WDR83OS, NSFL1C, RPA2, MTMR4, CHRM2, CUEDC2, ANKRD24, CCT6B, COASY, PEX14, PRKCZ, FAM43B, FAM187A, XPA, YPEL1, ZNF511, FKBP6, ASPM, FER, SPCS2, PCSK9, MEIOC, TAF1B, CDC45, VAPA, CLDN4, CENPF, FAM114A2, DUS1L, TIMM44, LBR, SASS6, CEP290, CAPN8, ARMC6, LYSMD3, PRCP, BCL2L12, UBR1, PAPPA2, AKT1S1, NT5M, SEC62, TMX1, FAM184A, LAMA4, DYNC1I2, SRP72, CLCA1, CPT1B, MRPS33, ANKRA2, EWSR1, ZNF613, PERCC1, GFPT1, CENPS, APTX, PSIP1, KCNN4, JMJD4, ZNF687, RPN1, GLIPR1L2, VPS45, NUDC, GTF3C6, CIT, AGA, FBXL12, VPS52, TMEM50B, KLHL18, SNX4, INTS8, GZMA, GXYLT1, TPRA1, GRIN2D, B4GALT7, SLC25A27, WNT10B, CDAN1, DNAH17, SMIM8, CWF19L2, MOSPD3, UVSSA, ACTG1, CCDC172, DRG2, MYH3, CYB5R4, PPA2, BTBD2, LEFTY2, SAMM50, NUP214, VPS11, TTLL6, TMEM183A, LSM4, SAE1, ZFYVE27, SPR, SRRM2, GNAL, SRM, PPP1R3C, POLDIP3, PHTF2, AP1M2, FEZF1, CCDC38, SNAI3, TRMT1, NLE1, C2orf72, PRPSAP1, DNAJB1, AACS, CDC73, TRIM39, DMXL2, ARID3C, TMPRSS13, GRHL1, SCML4, TRIM32, WRAP73, CLOCK, CFAP46, KCNAB1, USPL1, HAUS1, MRPS10, BGLAP, HAO2, WDR77, RHBDD1, MYBL1, ZKSCAN7, ELAVL2, ADARB2, CCDC167, SCNN1G, PXT1, ERGIC3, SLC38A10, IGSF1, PASK, YEATS4, ATP6V1G1, SNX17, ICE2, CDKN2B, PHF21A, RSL1D1, FMC1, ERCC2, EBF4, LZTFL1, PGCKA1, CHP1, MRPL38, NR2E1, PRDM14, GPR83, ATP6V1F, RXYLT1, TECPR1, PRC1, ALS2, ZNF638, FAM53B, GFOD2, C1orf53, PRMT9, TBC1D2, SRGAP3, UCK1, GPR158, AEN, ZNF384, OSCP1, GOLGA3, C18orf21, ZNF569, MYL3, EIF2B5, BEST2, PWWP3A, TSLIG3B, SHE, WBP1, ANAPC16, BOLA1, SNX32, NAT10, FYCO1, MPHOSPH10, PIP5K1C, STRAP, REEP4, PMPCB, APOM, DMP1, METTL17, PHOX2B, TPD52L2, PIGG, ZNF514, KCTD19, ELF2, ARL6IP1, STN1, SLC9D1, ZBTB1, STAG3, YIF1A, SIDT2, FBXO30, ATP5F1C, DNAJC17, TRAPPC14, BRAP, ZCCHC17, RET, SCARF1, HNRNPLL, SNAPIN, GRK1, CRBN, PLBD2, CNOT10, ANAPC15, TRDN, PCGF6, HDAC1, ACBD5, GASK1A, CENPU, MRPL43, LDB3, TRAPPC9, GKAP1, ZNF862, TRNT1, CATSPERB, HYOU1, SMARCE1, MYH15, TNRC6C, C19orf47, GNB2, IST1, ZNF558, CREB3, GRIN3A, RWDD2A, MGAT4D, STK25, NCAPG, ADRA1B, PSMC2, NOX4, GRHL3, MICU1, SMC1B, ZNF311, POLR1A, IFT56, PSEN1, MED7, SPAST, SLC9C2, PANK4, NDOR1, RNF214, PPP1R3B, SLC30A1, PDE8A, CMTM3, ZBTB18, COMMD8, DDX19B, FRYL, PLIN3, ASGR2, PLEKHA5, H2AX, TFRC, HERC1, MLLT10, HUS1, PSD2, LENG1, YLPM1, GCNT3, BRME1, JPT1, LYSMD1, CC2D1A, MAPK15, TM9SF4, MED20, KRAS, BAP1, CALCOCO1, ZPBP2, PBX4, IDH3B, COX7C, DNM3, GOLGA4, SLC4A11, KEAP1, NEBL, ACBD6, SHOC1, CERS3, PRPF6, CCDC61, ADRA1D, OXSR1, HYLS1, ESRRA, SLC5A4, MRPL10, OARD1, NDNF, ANKHD1, FEM1A, GOLGA7B, CCDC88A, MRPL11, PNISR, POLR2I, PSMC3IP, ALG8, IKZF5, PDE6D, TTC5, PRMT6, CCDC83, GALE, CNTN2, SEC24B, NASP, DNAJC8, DCAF7, SOCS7, TMEM60, RFX2, DIABLO, POU3F1, TDRD6, NBAS, DCAF15, ZFP64, MTFR1L, SRPRB, DOLPP1, ADPRH, THAP7, CATSPERT, TRIM40, RCC1L, CDKN2A, AHCYL2, EMC1, LIPI, CC2D2B, CEP128, SEC16A, C14orf39, STIL, SPATA1, POLR2C, MTG1, IPO8, TOE1, CCDC30, ZNF26, RMC1, NICN1, MAGI3, CALM1, CSAD, LRRC75A, KLHL27, HELLS, MRPS11, IFT74, SCAMP2, EIF2B1, DNAH10, SPTBN4, ACAA2, TP73, C18orf63, TMEM106C, UBE2T, COG4, CFAP61, MON2, YBX3, PHTF1, JRK, GRID2IP, SLC2A8, RNF34, VPS25, STK39, IFFO2, CUL9, CEP295, VKORC1L1, PIGF, DRAP1, HDDC3, EYA3, FAAH, MBTD1, HP1BP3, CA9, ITPRID1, VPS16, LRRC4B, ELP3, CCDC124, OSBPL2, ASCC1, SMDT1, AOX1, SLC44A3, SLC22A15, TBC1D10B, ACTR1A, TCN2, N4BP2, CUL2, TMEM205, SNX19, ACER3, NDUFB2, TCEA2, ASRGL1, KHDRBS3, RFC1, ZBTB43, ZPR1, BTBD6, CNPPD1, WNK1, ST3GAL2, SH2B3, C9orf85, FBRS, QTRT2, ZNF410, ICA1L, MMACHC, EXOC6B, VPS53, MRPS18C, PLPPR4, IFT140, ELMOD3, CHURC1, EPB41L5, EPHA3, ETV5, SRSF4, KDM1A, SRRM3, H2AC1, MKS1, NELFB, SLC26A8, EXOC3, INTS1, LRRC71, PLEKHM3, IL4I1, WDR48, ABCB8, QKI, PARP9, TIAL1, MTF2, GMNN, BRF2, PYM1, C6orf62, FGD2, STXBP5, GOLGA7, NOL3, ANKRD54, ZNF510, ZNF792, MNAT1, LYAR, C19orf44, GGA2, TXNDC12, C4orf46, SPDL1, AK7, PAXX, M6PR, CKAP2, PTDSS2, SRSF10, ZNF800, OSGEPL1, SYN2, TMEM231, TMEM222, FAM135A, MPDU1, CCDC127, IFT22, NUP188, ZNF174, SLC2A4, CNTROB, PTPN20, SUGP1, VAV2, CDCA8, CWC15, DAPK3, PIK3R1, UBE2D4, SLC7A6OS, ATOSA, MELK, GTPBP1, NUDT18, TBX4, SAC3D1, OLFM1, DCTN5, RPAP3, EXOSC8, SLC37A4, ANKRD16, SETDB1, PPIL3, SDR39U1, SHCBP1, ECHDC3, PIN1, TSPYL1, MAP3K14, RBM26, CLTC, SERTAD3, LRRC24, C1orf94, SMG1, DDX49, HORMAD2, DDX28, SPTAN1, PKNOX1, STK4, ARIH2, BAD, KPNB1, C8orf34, CCDC85C, MTA3, ASB4, PYCR1, KATNIP, KRR1, CFAP298-TCP10L, PSMD8, ZNF770, CYB5R1, UMODL1, RIMS3, DNMT3B, INVS, TREX1, CHMP6, EEFSEC, SLITRK3, DCTPP1, TIGD7, TARS2, SPECC1, FEZ1, GPR107, WHR1, PWWP2A, PI4KA, GARRE1, SLC22A1, CXXC1, FAM117A, UNC79, CCDC112, CHD9, TSNAX, STKLD1, TUBG1, GNMT, DNAAF5, GGCX, UBA3, PLCXD3, FASTKD2, MED22, CUL4A, BARX2, GRIK5, SUMO3, TRIM33, ATP2A2, ABCB6, MINPP1, TUBB4B, LNX2, TMEM161B, GGN, C8orf82, PDIA3, LONP2, PDHB, ZNF646, SLC25A28, ADAD2, CDIN1, KIF18B, HADHB, LUC7L2, BCL7B, WDR19, SPAG11B, SLC25A20, RBBP8, ITCH, MYCN, BLZF1, STARD3NL, ALDOA, KIF11, CRYL1, TMEM62, COLEC12, PIP4K2C, GATB, MTOR, MAPK8IP3, EXD1, FAF1, FAM178B, SNX22, MRPL12, FXR2, TYSND1, NDUFS4, DNAI2, SPEF1, FAM13B, MEST, TMEM198, ENTHD1, VPS26A, GALNT10, HPCAL1, CEP89, TTK, SHLD2, KIF20A, BSCL2, PDCL, CIZ1, DIPK1B, SYF2, ELP5, CHTF18, WARS1, TKFC, DDX51, TRIM23, XPOT, PSMA1, PTGES2, GTF2H5, DYNC1H1, RNF169, TDRD12, CDPF1, NFYC, EFCAB12, M1AP, BABAM2, MSL1, SENP1, FBXO3, GBF1, NR2C1, EXOC4, ANKRD39, EPS15, AIFM2, PDS5B, ZMYND10, SORBS3, SAMD13, CIAPIN1, MED1, ELAVL4, ACTL6A, TEX30, NCAPH, FBXO9, AGPAT1, PIK3R3, CEP131, TARDBP, EXOC6, SFTPA1, CHMP1A, RCN2, SACK1A, ATG4B, SZT2, ERCC4, DFFA, MVB12A, TG, BRSK1, CNNM3, MTX2, HMG20B, NELFCD, MBD3, ATP6V1A, NOD2, NEK3, CHRAC1, ZNF454, HYAL4, SYNRG, CPA2, PIK3C2B, GUCY2D, WDR41, RBCK1, KLHL3, ISOC2, CCS, GLCCI1, MRPL39, CORO6, RMND5B, SPC24, CFAP36, SI, PIGK, BORCS8, S100PBP, SOAT1, PDK2, MTMR6, USO1, PPP2R1B, RNF40, CDK5RAP3, CLHC1, MRPS12, PCNX4, KIF18A, PNLDC1, BTF3L4, POT1, IFT38, TBC1D22B, CFAP300, CDKN2C, DPP8, ABCE1, TUBGCP4, BMS1, MOB3A, PCM1, BATF3, NUDT2, UFL1, CDK1, JCAD, CDR2, ENTPD1, FAM240B, KCNT1, ZNF184, PUSL1, KRI1, POFUT1, ZBTB17, TRAFD1, DNAJC2, EVI5L, STIM1, DDIAS, TRAIP, TSEN54, TEX10, ETAA1, STK11IP, C22orf23, DIRAS1, HORMAD1, RPTOR, DCLRE1C, LHX2, ATP5PO, FLAD1, RUSC2, BMP1, BAZ1A, TCOF1, RBM5, SLC9C1, FMN1, MAD1L1, METAP1D, SPPL2B, ACSL3, TRPC7, LARP1, HESX1, MYEF2, MORN4, EFHD1, EVC, IFT122, AIDA, NAA11, ATG4C, PHF3, HS3ST3B1, XRCC2, ALKBH8, CBLL1, CENPE, RUVBL2, SNAP47, TMEM214, MIER3, SULT4A1, PGS1, TARS1, SIRT6, SLC12A6, SLC18B1, ARID4A, PRDM16, TMEM17, NCOA5, FASTKD3, ZNF281, NOSIP, VMA12, UNC13B, TNPO3, TBC1D32, KBTBD8, NOX3, SLC17A5, BRF1, ATF7IP2, SGPP1, DBF4B, AHSA1, ELAC1, ZNF567, TMEM208, NKTR, ZCCHC2, UBXN10, SUPT3H, ARL8B, THAP2, TMEM175, COG6, CACYBP, PIK3CG, PKMYT1, FUZ, LRRC23, CDH18, ALDH1A2, TCFL5, IFT27, RPH3AL, PCLAF, TANGO6, NEUROD1, PREB, ZSCAN31, SLC30A9, YBEY, ZSCAN23, ANKRD52, SETD9, C17orf75, SYCP2, NFIC, ELP6, HSP90B1, B9D1, SKA1, DNAJB12, RFX5, MEGF9, MDH1B, PSMG3, ACSS3, SETD2, AREL1, SHC1, ZNF584, CUL1, MEIOB, C2CD5, C21orf91, PAAF1, CAT, TUSC3, HSPBAP1, LARP1B, DPEP3, IFT172, NKAPL, TRIM37, GCC1, LRRC66, TMEM127, GNA11, TNIP3, UBE2W, NDUFV1, RPL7L1, NUP133, SLF1, GOLIM4, TEX14, TUBD1, BTRC, ASB2, ADCY1, EEPD1, ATRN, DNAAF4, CSMD1, BBS2, WDR5, VARS2, ACOT8, PCDH8, ZNF346, ARHGAP5, SAAL1, AKAP11, AMH, BRD4, ARAP2, GPATCH2, CHAF1A, ZNF773, ERH, PRTG, MCM5, ALG11, PNPLA3, FBXW9, TMPRSS12, CNTD1, SUPT16H, PDCD11, MED16, ATG9B, AARS2, RASL11B, MBD1, CENPC, UCHL1, GPATCH3, RBM12B, RPAP1, ANKS1A, KRT32, POLR3A, VCPIP1, ZWILCH, CRYBG3, SLC6A13, TAF8, TUBE1, PRPS1L1, ZCCHC14, CEP72, CETN3, BABAM1, BOLL, EZH1, VPS37B, EXOC5, CLPTM1, GTF3C1, NSMCE2, CAPNS1, GRM5, EID2, CDC23, TMEM161A, NCOA4, ARNT, CACUL1, TRIM29, TTLL1, CATSPERD, CEP78, STRIP1, NDUFA10, CCP110, CDH8, CCDC39, SF3A3, WDR47, UBE2C, FAM149B1, RABGAP1L, RTCB, MEDAG, FAM219B, COQ9, FAM161B, STPG4, VPS39, CCDC40, YBX1, DMRT2, COG5, NALF1, RNF17, CEP43, GIN1, KLC4, SAT2, CCT7, MAGEF1, ZMYM5, PUF60, FIRRM, SMC3, UBAP1, PLCH1, USP35, GALNT3, PTPRA, METTL3, ASZ1, SREK1IP1, VPS41, URM1, CCDC77, PSMD6, MARCHF9, RASAL2, CDH1, PET100, PEX13, PHF10, MRPL13, CHFR, OXA1L, HCFC1R1, NEK2, TSLIG3C, YARS1, TAS1R3, ALAS1, F13A1, ASB6, NBEA, SOS2, EXTL3, RPS6KL1, ACD, STAMBP, GNAI3, HAUS6, ZNF782, STIP1, THRAP3, CLGN, NCAPG2, TDRD3, HACE1, FAM170A, GCKR, SEPTIN2, TMEM259, RANBP3, DNAJB2, CHTOP, DYNC1LI2, CKS2, PPP2R5C, NIPAL3, PLA2G6, FYRD1, DDB1, TMEM59, ZKSCAN4, GNPTG, RAB11FIP2, PARPBP, CATSPERE, TRIM11, ARHGEF39, RACGAP1, YJU2, BCS1L, SOX6, MRPS31, ARHGEF37, SMLR1, HCFC2, PSMA8, FOXP4, BMPER, ZDHHC13, NDUFAF3, RAB3GAP1, ZNF48, SLC26A11, SEC63, FZD9, LETM2, YPEL5, GINS2, PEBP4, NIT1, IPO9, LRFN1, LPCAT3, ANKRD27, TBX20, PBK, RBM46, TSN, SMG5, AASS, TCP11L1, SLCO6A1, MLH3, POMT2, SLC25A31, PIGQ, USP16, CENPQ, LUZP2, XPO1, RUVBL1, PIWIL1, ENTPD7, AP1G1, IFT20, BRD8, SMU1, TRIM28, TBCB, CEP15, PYGL, DNM1, MAD2L2, BORCS5, CRB1, ZDHHC21, EMSY, ATG14, VTI1A, ACAP2, SDR42E1, NDUFAF5, NIPSNAP3A, TMEM143, C9orf72, ANLN, POLD2, TRAPPC4, CABIN1, USP48, ILF2, NPHP1, FNTA, CYB5R3, LIN52, RPGRIP1L, DNAJB14, KCNG3, C19orf53, LURAP1L, ANKRD50, ZNF469, COG1, LMF2, SMCO2, EPHA10, ACSS1, ACYP1, SYNPR, STK31

Column: mmc2.xlsx-down_RS_vs_PS-Unnamed_20
Caption: Supplementary Table S2
Genes (101): MTOR, ENTPD1, PTPN20, LGTN, UBA3, BOD1L1, ADAM2, MED7, CMTR1, PSMC5, WNK1, COPS5, RPN2, AMH, UQCR10, CCT3, PTBP2, POLR2I, SAT2, VARS1, ERP44, DNAJB1, SMAP2, CIPC, ZFP36L2, ZSCAN9, SRSF4, GALNT18, KCNJ2, TBCB, SRPRB, ESRRA, APTX, ICE2, CRAMP1, ACYP1, LRRC75A, ECI2, DXO, PIK3CG, TRPM2, DDOST, EWSR1, SLC25A27, CCAR2, ELP6, GPANK1, SLF1, FAM234A, DNAJC3, MTFR2, TKFC, RAE1, TRAFD1, HNRNPLL, MEST, CLIP3, LINS1, CERS3, CFAP36, YIPF5, TOR1A, SCAF8, ABHD16A, CYSLTR2, ZBTB18, PSORS1C2, PLA2G6, ACTB, SRGAP2, GATB, DGAT1, KAT6B, GFPT1, SPAST, DDX4, CENPU, NELFB, NME8, PRMT9, GCN1, SEC62, PLIN3, COPG1, EMC3, CENPC, BORCS8, KCNN4, ZPR1, KIZ, ADGRL1, KAT7, SARAF, SORBS3, PPP4R3B, FAIM, DHX58, SLC2A4, CEP295, DAPK3, FUOM

Column: mmc2.xlsx-up_PS_vs_SPG-Unnamed_20
Caption: Supplementary Table S2
Genes (165): SPCS1, NTMT1, ITPRID2, RPN2, CCT3, GTF3C3, SLC2A4, RGCC, ACYP1, MPC2, PIK3CG, NADK2, SAT2, MTERF3, EDF1, HYKK, RXRB, MEST, WAPL, SYCE3, PSORS1C2, ODF1, KCNN4, SPI1, SORBS3, NELFB, FAIM, MRPL58, ZBTB18, CD247, PRMT9, TFB1M, PCED1A, CFAP97, BPIFB2, DNAJC5B, PBRM1, HACD1, KCNB1, COPS5, LMNTD1, CEP295, CFAP52, PLIN3, ADCY8, MMUT, PRRT2, GATM, KCNJ2, JADE1, SRSF4, CEP83, PSMC5, CFAP45, GALNT18, OASL, TMEM233, AKAP10, EMC3, TKFC, COPG1, ACTB, WEE2, APTX, SUN5, SEC62, KIZ, MPG, ADAM2, ERICH6, GFPT1, ZPR1, GPX4, CD209, ERP44, ADGRL1, TRAFD1, BCAT2, DXO, ABHD17B, NTNG2, PLA2G6, DNAJB1, LRRIQ3, MTFR2, PXYLP1, TRPM2, AKR1E2, DDOST, TSSK1B, ENTPD1, PNPLA2, WNK1, CENPU, BECN1, TANGO2, PTBP2, C10orf120, MTOR, KLHL41, RAE1, DDX4, GPANK1, CEP126, DHX16, DAPK3, PLIN5, ERO1B, NELFE, SGMS1, SPAST, CERS3, SAXO2, ZFP36L2, TXNRD1, ALOX5AP, NME8, KAT7, ANKEF1, TFIP11, RAB1B, KMT2E, PTPN20, DYNLL1, CIPC, BAG6, SMAP2, DHX58, SARAF, DESI1, HNRNPLL, PTGR1, BRD2, CYSLTR2, P3H4, ABHD16A, LINS1, AP5M1, SOCS6, SLC25A27, CFAP58, TBCB, AGO1, DGAT1, FUOM, NDC1, POLR2I, ICE2, DRC11L, DNAJC3, AIMP1, CHD1, SRGAP2, BOD1L1, CENPC, MED7, BCO1, LGTN, PPP4R3B, CFAP36, CFAP70, CEP41, SLC5A1, SPEF2, STK11
